Paper: PMC13627277
Gene lists read by software from the paper's tables and supplementary files (Rummagene). Names were converted to human gene symbols, whatever the organism studied; row order is not kept.

Column: 11033_2026_12860_MOESM2_ESM.xlsx-Table_S7_Network_miRNA-microRNA_Target_Gene
Genes (76): MAP3K2 CCNE2 NAMPT PCBP2 CASP7 CASP8 SETD2 CDK6 RBL1 ATG16L1 VEGFA CYBB TP53INP1 TGFBR2 ANKH BMPR2 STAT3 PPP1CC NIBAN1 ACSL4 E2F5 FUT8 E2F2 ZFYVE9 BNIP2 SMAD7 MFN2 BCL2L11 FBXO31 MCL1 PHLPP2 HMGA2 BCL2 JAK1 RUNX3 ABCA1 HIF1A BAMBI KIT DNMT1 RBL2 RHOC MAPK9 TNFRSF10A LIMK1 CCND1 PKNOX1 DUSP2 MYC TCEAL1 CCND2 TSG101 ARHGAP12 PTEN APP JAG1 E2F3 SMAD4 REST NRAS ITCH LARP1 MTDH IFNB1 E2F1 RB1 WEE1 CPEB3 TRIM8 PEA15 PIK3CG ZBTB4 PURA EGLN3 TP53 HMGB1
